Gene lists read by software from the paper's tables and supplementary files (Rummagene). Names were converted to human gene symbols, whatever the organism studied; row order is not kept.

Genes (44): NFKB1, VEGFA, MMP13, TIMP3, CCL2, CXCL8, MMP9, ADAMTS1, MMP10, ADAMTS13, COL4A4, SMAD5, COL1A2, MMP8, TGFBR2, TIMP1, IL1B, COL2A1, VEGFC, TIMP2, SMAD3, NFKBIA, SOX9, COL6A1, ADAMTS8, MMP1, PTGS2, MMP7, TNF, COL11A1, RUNX2, COL5A1, CCL5, TGFBR1, SMAD2, MMP3, SMAD1, COL6A2, COL4A2, SMAD4, MMP2, COL9A2, SMAD7, VEGFB
Column: ijms-24-00127.nxml--Gene
Caption: of alginate. Overall, the extract tended to decrease the expression of the selected genes (**Table 1**)  Relative gene expression (expressed as fold change, mean ± standard error) of activated NHAC-kn in alginate beads, incubated with LS-E and IL1β for 4 h (vs. control, cells incubated with IL1β and without LS-E). n = 4. *: p ≤ 0.05, ●: 0.1 > p > 0.05. ↓: Decrease of gene expression with LS-E (p < 0.1)ADAMTS1ADAMTS13ADAMTS8CCL2CCL5COL11A1COL1A2COL2A1COL4A2COL4A4COL5A1COL6A1COL6A2COL9A2CXCL8IL1BMMP1MMP10MMP13MMP2MMP3MMP7MMP8MMP9NFKB1NFKBIACOX-2RUNX2SMAD1SMAD2SMAD3SMAD4SMAD5SMAD7SOX9TGFBR1TGFBR2TIMP1TIMP2TIMP3TNFVEGFAVEGFBVEGFC

Paper: PMC9820367
